Paper: PMC8799213
Gene lists read by software from the paper's tables and supplementary files (Rummagene). Names were converted to human gene symbols, whatever the organism studied; row order is not kept.

Column: tcr-10-07-3286.nxml--Variables
Genes (7): ATM, EGFR, HR, KRAS, NF1, STK11, TP53
